Paper: PMC4511944
Gene lists read by software from the paper's tables and supplementary files (Rummagene). Names were converted to human gene symbols, whatever the organism studied; row order is not kept.

Column: v1.xml-Table_3-Gene_name
Genes (15): OIT3, A2M, CD5L, PSMA7, APOB, FLNA, LDHB, F2, MBL2, SCGB1A1, CP, ALB, BRDT, CAPNS1, CTSD
